Paper: PMC10579115
Gene lists read by software from the paper's tables and supplementary files (Rummagene). Names were converted to human gene symbols, whatever the organism studied; row order is not kept.

Column: 12015_2023_10561_MOESM1_ESM.docx-0-Gene_Name
Caption: (explaining 95% variance) was performed with Orange software. Primers used are reported in Table **S1**  Supplementary Material 1. This file is still in correction mode, with the changes after revision still in red. Moreover, in this affiliation Of is wrong. 2. Saint Camillus International University of Health Sciences, Via di Sant’Alessandro 8, 00131 Rome, Italy . Last thing to be changed is this: Correspondence email address is wrong: [e-mail removed]
Genes (12): POU5F1, GATA4, SOX2, PDGFRA, SOX17, NANOG, MIXL1, TFAP2C, NANOS3, KIT, SP5, PRDM14

Column: 12015_2023_10561_MOESM1_ESM.docx-0-Gene_Name_1
Genes (12): PPIA, TET2, RUNX1, DNMT3B, SYCP3, TBXT, DNMT3A, UHRF1, DAZL, EOMES, PIWIL1, TET1
